Paper: PMC11979522
Source: Rummagene, which extracts columns of genes from supplementary tables. Genes are given as human symbols even where the study used another organism, and not in the table's order.

Column: main.nxml-Table_2-Gene
Genes (10): ACSL1, CD36, DGAT2, FABP1, FAS, GAPDH, LPL, PLIN2, PLIN3, PNPLA2
